Source: Rummagene, which extracts columns of genes from supplementary tables. Genes are given as human symbols even where the study used another organism, and not in the table's order.

Genes (5): IL10 IL17A IL2 IL4 IL6
Column: jcm-09-01795.nxml--Cytokine
Caption: limit of detection for the cytokines provided by the assay manufacturer are presented in **Table 1**  Theoretical limit of detection for cytokines analyzed in the studyIL-2IL-4IL-6IL-8IL-10IL-12p70IL-17ATNF-αIFN-γ

Paper: PMC7356896
